Paper: PMC10025971 (part 6 of 16)
Source: Rummagene, which extracts columns of genes from supplementary tables. Genes are given as human symbols even where the study used another organism, and not in the table's order.

Column: mmc13.xlsx-THCA-id
Caption: Table S12. Changes of mRNA in the high CPI group across TCGA 33 cancer types, related to Figure 5
Genes (2192): ABCA12 ABCA4 ABCA6 ABCC3 ABCC8 ABCG2 ABTB2 ABTB3 ACACB ACAP1 ACAT1 ACBD7 ACER2 ACKR1 ACOT6 ACP5 ACRBP ACSF2 ACSL5 ACSM5 ACTBL2 ACTN1 ADAM12 ADAM19 ADAM23 ADAM8 ADAMDEC1 ADAMTS12 ADAMTS14 ADAMTS18 ADAMTS2 ADAMTS6 ADAMTSL1 ADAMTSL5 ADCY1 ADCY7 ADCY8 ADGRE2 ADGRE3 ADGRF1 ADGRF4 ADGRG2 ADGRG5 ADGRL3 ADGRV1 ADIG ADM2 ADORA1 ADORA2B ADRA2A ADRB3 ADTRP AEBP1 AFF2 AFF3 AGBL4 AGER AGR2 AGTR1 AHNAK AHNAK2 AHR AIM2 AJAP1 AKAP3 AKNA AKR1C1 AKR1C2 ALDH1A1 ALDH1A3 ALDH1L1 ALDH2 ALDH3B1 ALDH3B2 ALDH4A1 ALK ALKAL2 ALOX15B ALOX5 ALOX5AP ALPK2 AMIGO2 AMOT AMTN AMY1A ANGPTL1 ANGPTL4 ANKRD22 ANKRD30B ANLN ANO2 ANO3 ANPEP ANXA1 ANXA2 ANXA3 ANXA8 ANXA8L1 AOX1 APCDD1L APOA1 APOA4 APOA5 APOBEC3A APOBR APOC1 APOC2 APOD APOE APOL1 APOL4 APOM AQP3 AQP4 AQP5 AQP7 AQP9 AREG ARHGAP19 ARHGAP22 ARHGAP23 ARHGAP24 ARHGAP27 ARHGAP30 ARHGAP36 ARHGAP44 ARHGAP9 ARHGEF38 ARID5B ARL10 ARL14 ARL4C ARSF ARSI ARSJ ARSL AS3MT ASAP2 ASB2 ASPA ASPG ASPHD1 ASPHD2 ASPM ASPN ASRGL1 ASXL3 ATP10A ATP11A ATP1B2 ATP2C2 ATP4A ATP6V0D2 ATP6V0E2 ATRNL1 AURKB AVPR1A AVPR2 AXL AZU1 B3GNT3 B3GNT6 B3GNT7 B3GNT8 B4GALNT3 B4GALT5 BACH2 BAIAP3 BASP1 BATF BATF3 BCAN BCAS4 BCAT1 BCL2 BCL2A1 BCL2L1 BCO2 BDH1 BDNF BEAN1 BEGAIN BEND6 BEX1 BFSP1 BHLHE22 BHLHE40 BICC1 BID BIN2 BIRC3 BIRC7 BMAL1 BMAL2 BMP8A BNC1 BNC2 BNIPL BPIFB1 BRINP2 BRIP1 BTBD17 BTK BTLA BTNL8 BTNL9 BUB1 C10orf90 C11orf86 C12orf56 C15orf62 C16orf46 C16orf54 C16orf89 C17orf107 C19orf33 C1QL1 C1QL2 C1QTNF12 C1QTNF6 C1QTNF9B C1R C1S C1orf116 C1orf226 C2 C2CD4A C2CD4B C3 C4A C5AR1 C5orf47 C6orf141 C6orf52 C7 C8A C9orf43 CA12 CA14 CA4 CACNA2D3 CACNB2 CACNB4 CACNG4 CADM3 CALB2 CALML3 CAMK2N1 CAPN6 CAPN8 CAPSL CARD11 CARD9 CARMIL2 CARTPT CASP12 CASS4 CASTOR2 CATSPER1 CATSPERZ CAV1 CAVIN2 CBARP CBLN1 CCDC110 CCDC148 CCDC178 CCDC80 CCDC88C CCL13 CCL14 CCL17 CCL18 CCL19 CCL2 CCL20 CCL22 CCL23 CCL7 CCN4 CCN5 CCNA1 CCR1 CCR2 CCR3 CCR4 CCR5 CCR6 CCR7 CCR8 CCR9 CD101 CD109 CD163 CD164L2 CD177 CD180 CD19 CD1A CD1B CD1C CD1E CD2 CD207 CD22 CD274 CD28 CD300LF CD300LG CD33 CD36 CD37 CD3D CD3E CD3G CD40LG CD5 CD52 CD53 CD55 CD68 CD69 CD7 CD70 CD74 CD79A CD80 CD84 CD86 CD8B CDC25B CDC42EP1 CDC42EP3 CDC42EP5 CDCP1 CDH11 CDH15 CDH16 CDH20 CDH22 CDH3 CDH4 CDH6 CDKN2A CDKN2B CDO1 CDON CDSN CEACAM1 CEACAM4 CEACAM5 CEACAM6 CEBPA CELF2 CELF4 CELSR1 CEMIP CETP CFAP107 CFAP206 CFAP221 CFAP43 CFAP65 CFB CFH CFHR3 CFI CFTR CGNL1 CH25H CHCHD10 CHGB CHI3L1 CHI3L2 CHIT1 CHRDL1 CHRDL2 CHRNA4 CHST2 CHST6 CIB4 CIITA CIMIP6 CITED1 CKB CKMT1B CKMT2 CLCA2 CLCF1 CLCNKA CLCNKB CLDN1 CLDN10 CLDN11 CLDN16 CLDN2 CLDN9 CLDND2 CLEC10A CLEC12A CLEC3B CLEC4A CLEC4F CLEC5A CLEC7A CLGN CLIC5 CLIP3 CLMB CLRN3 CLU CLUL1 CLVS1 CMKLR2 CMTM1 CMTM3 CNIH3 CNKSR2 CNNM1 CNTFR CNTN1 CNTN2 CNTN5 CNTNAP1 CNTNAP2 COL10A1 COL11A1 COL11A2 COL12A1 COL16A1 COL17A1 COL19A1 COL1A1 COL1A2 COL22A1 COL23A1 COL24A1 COL25A1 COL27A1 COL3A1 COL5A1 COL5A2 COL6A3 COL6A5 COL7A1 COL8A1 COL8A2 COL9A1 COL9A3 COLEC10 COLEC11 COLEC12 COMP COPZ2 CORIN CORO1A CORO2A CORO2B CORT COX4I2 COX7A1 COXFA4L3 CP CPA3 CPAMD8 CPNE4 CPZ CR1 CRABP1 CRABP2 CRACD CRACR2A CREB5 CRELD2 CRIPTO CRISPLD2 CRLF1 CRLF2 CRTAM CRYBG2 CRYGN CSDC2 CSF1 CSF2 CSF2RA CSF2RB CSGALNACT2 CST1 CST2 CST4 CST5 CST6 CST7 CSTA CTHRC1 CTLA4 CTNNA2 CTNND2 CTSC CTSE CTSH CTSK CTSS CTXN1 CUX2 CWH43 CXCL1 CXCL10 CXCL11 CXCL13 CXCL14 CXCL16 CXCL17 CXCL2 CXCL3 CXCL5 CXCL8 CXCL9 CXCR2 CXCR5 CXXC4 CYBB CYP17A1 CYP1B1 CYP21A2 CYP24A1 CYP26A1 CYP26B1 CYP27B1 CYP27C1 CYP2S1 CYP46A1 CYSLTR2 CYSRT1 CYTIP DAND5 DAPK2 DAPP1 DAW1 DCANP1 DCHS2 DCLK1 DCLK2 DCN DCSTAMP DCXR DDIT4L DDX25 DDX60 DEPDC1B DEPTOR DGAT2 DGKA DGKH DGKI DHDH DHRS3 DHRS9 DIO1 DIO2 DIRAS1 DIRAS2 DIRAS3 DKK2 DLG2 DLGAP5 DLL3 DMBX1 DMD DMGDH DMRT3 DNAAF1 DNAAF8 DNAH9 DNAJC5B DNASE1L3 DNM1 DNTT DOCK2 DOCK9 DOK2 DOK7 DPP4 DPP6 DPY19L1 DPY19L2 DPYSL3 DRAM1 DRAXIN DRC2 DRP2 DSC2 DSC3 DSG3 DST DTX4 DUOX2 DUOXA2 DUSP15 DUSP19 DUSP2 DUSP26 DUSP4 DUSP5 DUSP6 DYNLRB2 DZIP1 EBF3 EBF4 EBI3 ECE1 EDA EDN3 EDNRB EFCC1 EFHC2 EFNA5 EGF EGFL6 EGFR EGLN3 EHBP1L1 EHD2 EHF ELANE ELAPOR1 ELF3 ELF4 ELFN2 ELK3 ELMO1 ELOVL6 EMCN EMID1 EMILIN1 EMILIN2 EMP1 EMP2 EMP3 EN1 ENDOD1 ENKUR ENO3 ENPP1 ENPP3 ENTPD2 ENTPD8 ENTREP2 EPHA10 EPHA2 EPHA4 EPHB3 EPHX3 EPPK1 EPSTI1 EPYC ERBB3 EREG ERICH3 ERMN ERO1B ERP27 ESAM ESPN ESR1 ESRRG ETHE1 ETNK2 ETNPPL ETV2 ETV4 ETV7 EVA1A EVI2A EVI2B EXOC3L2 EXOC6B F2RL1 F2RL2 F5 FA2H FAAH FABP4 FAHD2A FAIM2 FAM111B FAM162B FAM163A FAM167A FAM178B FAM180A FAM181B FAM186B FAM20A FAM20C FAM234B FAM3D FAM43A FAM81A FAP FAS FAT3 FATE1 FAXC FAXDC2 FBLN1 FBLN2 FBN2 FBN3 FBXO15 FBXO41 FCER1A FCER1G FCGBP FCGR2A FCGR2B FCGR2C FCHO1 FCN1 FCRL2 FCRL3 FCRL5 FCRLA FDCSP FER1L6 FERMT1 FERMT3 FFAR4 FGF11 FGF12 FGF14 FGF18 FGF2 FGF9 FGFBP1 FGFBP2 FHL1 FIBCD1 FIGN FLG FLNA FLNC FLRT1 FLRT3 FLT1 FLT3 FLT4 FMNL1 FMO5 FN1 FNDC11 FNDC4 FOLR3 FOSL1 FOSL2 FOXA1 FOXA2 FOXA3 FOXJ1 FOXP2 FOXP3 FOXQ1 FPR1 FPR2 FPR3 FREM2 FRMD5 FRMD6 FRMPD2 FSD2 FST FSTL3 FUT2 FUT3 FUT6 FUT7 FUT9 FXYD3 FXYD5 FYB1 FZD10 FZD9 G0S2 GABBR2 GABRA6 GABRB2 GABRB3 GABRD GABRG1 GALE GALNT13 GALNT17 GALNT5 GALNT7 GAP43 GAS2L3 GATA3 GATA5 GATM GBA3 GBP2 GBP3 GBP5 GBP6 GBX2 GCK GCKR GCNT4 GCSH GDF10 GDF15 GFPT2 GGTLC1 GJB1 GJB3 GJB4 GLDC GLDN GLI2 GLS GNA14 GNA15 GNAI1 GNG11 GNLY GNMT GOLGA7B GOLT1A GPA33 GPAM GPC5 GPER1 GPIHBP1 GPM6A GPNMB GPR153 GPR161 GPR171 GPR173 GPR37 GPR39 GPR55 GPR61 GPR68 GPR83 GPR84 GPR87 GPRIN1 GPT2 GRAMD2B GRB14 GRB7 GREB1 GREB1L GREM1 GREM2 GRHL3 GRIA3 GRIK3 GRIK4 GRIN2A GRIN2C GRIN3B GRM4 GRM5 GRP GSDMA GSDMC GSN GSTM3 GULP1 GZMK H1-2 H2AC25 H4C8 HACD1 HAP1 HAPLN3 HAS1 HAS2 HAVCR2 HBEGF HCAR1 HCAR2 HCAR3 HCK HCN4 HES2 HGD HHATL HHIPL2 HIGD1B HK3 HKDC1 HLA-B HLA-DOA HLA-DOB HLA-DPA1 HLA-DPB1 HLA-DQA1 HLA-DQA2 HLA-DQB1 HLA-DQB2 HLA-DRA HLA-DRB1 HLA-DRB5 HLA-G HLF HMGA1 HMGA2 HMGCS2 HNMT HOGA1 HOXD1 HOXD10 HOXD9 HPCAL4 HPGDS HPN HPSE HRC HRH1 HRNR HS3ST1 HS6ST3 HSD11B1 HSD11B2 HSD17B3 HSPA5 HSPA6 HSPB7 HTR1D HTR1E IBSP ICAM1 ICAM4 ICAM5 ICOS ID4 IER3 IER5L IFI16 IFIT2 IFIT5 IFNE IFTAP IGDCC3 IGF1 IGF2 IGF2BP2 IGFBP5 IGFBP6 IGFBPL1 IGFL1 IGFL2 IGFN1 IGSF1 IGSF3 IGSF6 IGSF9 IKZF1 IKZF3 IL11 IL12RB1 IL17RD IL18 IL18R1 IL1A IL1R2 IL1RAP IL1RN IL21R IL22RA1 IL22RA2 IL23A IL24 IL2RA IL2RB IL2RG IL33R IL36R IL36RN IL4I1 IL6 IL6R IL6ST IL7 IL7R INA INAVA INHBA INHBB INHBC INMT INPP5J INSL3 INSYN2B IP6K3 IPCEF1 IQGAP2 IQGAP3 IQSEC3 IRAK2 IRF8 IRS1 IRS4 IRX3 IRX6 ITGA11 ITGA2 ITGA3 ITGA4 ITGA9 ITGAM ITGAX ITGB2 ITGB4 ITGB6 ITGB7 ITGB8 ITGBL1 ITK ITPR1 ITPR3 IVL IYD JAK3 JAKMIP2 JAKMIP3 JAML JCHAIN JPH3 KATNAL2 KCNA2 KCNAB1 KCND2 KCNE3 KCNE5 KCNH1 KCNIP3 KCNJ1 KCNJ13 KCNJ2 KCNK16 KCNK17 KCNK2 KCNK3 KCNK4 KCNK6 KCNN4 KCNQ1 KCNQ3 KCNS3 KCNT2 KCP KCTD12 KCTD17 KCTD8 KDR KERA KHDRBS2 KIAA1217 KIAA1549L KIAA1755 KIF14 KIF19 KIF1A KIF21B KIF23 KIF4A KIF6 KIRREL1 KISS1 KISS1R KIT KLF12 KLF15 KLF5 KLF8 KLHDC7B KLHL13 KLHL3 KLHL34 KLHL6 KLK10 KLK11 KLK12 KLK15 KLK2 KLK5 KLK6 KLK7 KLK8 KLRB1 KLRC1 KMO KNL1 KRT13 KRT14 KRT15 KRT16 KRT17 KRT19 KRT27 KRT5 KRT6A KRT6B KRT6C KRT80 KRT83 KRT85 KY L1CAM LAD1 LAG3 LAIR1 LAMA1 LAMA3 LAMB3 LAMC2 LAMC3 LAMP5 LAPTM5 LAT2 LAX1 LCN2 LCN6 LCP1 LDHD LDLR LEKR1 LEMD1 LEPR LGALS1 LGALS2 LGALS3 LGI3 LGR5 LIF LIFR LILRA6 LILRB3 LILRB4 LIMS3 LIN7A LINGO2 LIPG LIPH LIPI LLGL1 LMNTD1 LMOD1 LOX LOXL1 LPAR5 LRATD1 LRCH2 LRG1 LRGUK LRP1 LRP1B LRP2 LRP4 LRRC15 LRRC2 LRRC4B LRRC7 LRRIQ3 LRRK2 LRRN2 LRRN4 LRRTM1 LRTM2 LSAMP LSP1 LST1 LTA LTB LTBP1 LTBP2 LTBP3 LTF LUM LURAP1L LY6D LY6E LY6G6C LY9 LYNX1 LYPD1 LYST LYZ MAB21L4 MACC1 MACROD2 MAFF MAG MAML2 MAMLD1 MANF MAOB MAP1LC3A MAP2 MAP3K5 MAP4K1 MAPK4 MAPT MARCO MARVELD1 MAT1A MATN2 MATN3 MB MBOAT2 MCEMP1 MCF2L2 MCRIP2 MCUB MDFI MDFIC MDK ME1 MEDAG MEGF6 MEI1 MELK MELTF MET METRN MEX3A MFAP2 MFAP4 MFAP5 MFGE8 MGAT3 MGAT4C MICAL2 MILR1 MIOX MISP MKI67 MME MMEL1 MMP1 MMP10 MMP11 MMP12 MMP13 MMP14 MMP15 MMP16 MMP17 MMP2 MMP23B MMP3 MMP7 MMP9 MNDA MOXD1 MPPED2 MPZL2 MPZL3 MRC1 MRC2 MRO MROH6 MROH7 MS4A1 MS4A14 MS4A15 MS4A2 MSC MSI1 MSLN MSR1 MST1R MT1E MT1F MT1G MT1H MT1M MT1X MT3 MTARC1 MTARC2 MTCL3 MTMR11 MUC1 MUC16 MUC20 MUC21 MUC4 MVP MXRA5 MXRA8 MYBPC2 MYBPH MYH10 MYH3 MYO1G MYO3B MYOCD MYOM2 MYRF MYT1 NAB2 NABP1 NACAD NALCN NALF2 NAMPT NAPSA NAT16 NBEAL2 NBL1 NBPF9 NCAM1 NCAM2 NCF2 NCF4 NCKAP1L NCOA7 NDRG2 NDUFB2 NEB NECAB3 NECTIN4 NEK6 NELL2 NET1 NETO1 NETO2 NEU4 NEURL1 NEXMIF NFE2L3 NFKBIZ NGEF NGFR NHSL2 NIBAN1 NINJ2 NIPAL1 NIPAL4 NKAIN2 NKAIN4 NKD2 NKX3-2 NLGN2 NLRC5 NLRP2 NLRP3 NMU NNMT NOD1 NOD2 NOL4 NOS1AP NOTCH2 NOX4 NPC1 NPPC NPR3 NPTX1 NPTXR NQO1 NR1D1 NR2E1 NR2F1 NRCAM NRIP1 NRK NRP2 NRSN1 NSG1 NT5E NTM NUCB2 NUDT11 NUGGC NUMBL NUPR1 NWD1 NWD2 NXN NXPH4 NYAP2 OAS3 OCA2 ODAD2 ODAD3 ODAM OGDHL OGN OLAH OLFM3 OLFML2B OLR1 OMD OPCML OR13A1 OR2T8 OR2W3 OR4D10 OSCAR OSM OSMR OSR1 OTOS P2RX1 P2RX7 P2RY10 P2RY6 PADI1 PAG1 PAIP2B PALM PALM3 PAPLN PAPPA PAQR6 PARP15 PARP4 PARVG PAX1 PBX3 PBX4 PCDH20 PCDH9 PCDHA12 PCDHA4 PCDHA6 PCDHAC1 PCDHAC2 PCDHB11 PCDHB2 PCDHGC4 PCDHGC5 PCED1B PCOLCE PCSK1N PCSK2 PCSK9 PDCD1LG2 PDE10A PDE11A PDE1B PDE3B PDE4C PDE5A PDE7B PDE8B PDGFRA PDLIM1 PDLIM4 PDPN PDZK1IP1 PDZRN3 PDZRN4 PEBP4 PEG10 PEG3 PELI1 PERM1 PERP PFKFB2 PGA3 PGA5 PGAM2 PGCKA1 PGF PGM2L1 PGR PHACTR3 PHF21B PHGDH PHLDA2 PHLDB2 PHYHIP PI15 PIANP PIERCE1 PIK3CD PIK3R5 PIK3R6 PIM2 PIP PIP5KL1 PIR PITX3 PIWIL1 PKHD1L1 PKNOX2 PKP1 PKP2 PLA2G10 PLA2G2A PLA2G2D PLA2G3 PLA2G4A PLA2G4F PLA2G5 PLA2R1 PLAAT4 PLAC8 PLAG1 PLAU PLAUR PLCB2 PLCD3 PLCD4 PLCH1 PLCH2 PLD4 PLEK PLEKHA4 PLEKHA6 PLEKHD1 PLEKHG4 PLEKHJ1 PLEKHN1 PLEKHS1 PLK3 PLP1 PLP2 PLPP2 PLPP4 PLPPR1 PLPPR3 PLVAP PLXNC1 PMAIP1 PMCH PNMA6A PNMT PNOC PNP PNPLA5 PODN PODNL1 POLR2J3 POPDC3 POSTN POU2F3 PPARGC1A PPBP PPEF1 PPIF PPL PPM1L PPM1N PPP1R1B PPP1R1C PPP1R42 PPP2R2C PPY PRDM8 PRELP PRICKLE1 PRIMA1 PRKACB PRKCQ PRMT8 PROC PRODH PROS1 PRR15 PRR15L PRRT4 PRRX1 PRRX2 PRSS1 PRSS12 PRSS22 PRSS23 PRSS3 PRUNE2 PSAT1 PSD2 PSD3 PSG1 PSG3 PSG4 PSG8 PSTPIP1 PSTPIP2 PTAFR PTCHD4 PTGER1 PTGER2 PTGER4 PTGES PTGIS PTGS2 PTPN14 PTPN22 PTPN7 PTPRC PTPRD PTPRE PTPRF PTPRN PTPRO PTPRQ PTPRU PTPRZ1 PVALB PWWP3B PYGM PYY QPCT QPRT QRFPR QRICH2 QSOX1 RAB11FIP1 RAB27A RAB27B RAC2 RADIL RAET1E RAET1G RAG1 RAG2 RAMP1 RAMP3 RANBP3L RAP1GAP RAPGEF5 RARRES1 RARRES2 RASA2 RASD2 RASGEF1A RASGEF1B RASGRF1 RASGRP1 RBBP8NL RBM20 RBM24 RBP4 RBP7 RBPMS2 RCAN2 RCN3 RDH12 RDH5 REC8 REEP2 REL REN RERGL RET RETN RFLNA RFX4 RGCC RGN RGS1 RGS16 RGS17 RGS18 RGS2 RGS4 RGS8 RHOH RHOV RIMBP2 RIMKLA RIMS2 RIMS4 RIN1 RIPOR2 RIPOR3 RNASE2 RND2 RND3 RNF144A RNF157 RNF175 RNF183 RNF24 RNF39 ROBO4 ROPN1B ROPN1L ROR1 ROS1 RP1 RSPH6A RSPO3 RSPO4 RTKN2 RTL4 RUNX1 RUNX2 RUNX3 RXRG RYR1 RYR2 S100A10 S100A11 S100A2 S100A3 S100A4 S100A6 S100A8 S100A9 S100B SAA1 SAA2 SACK1A SACK1E SAMD11 SAMD5 SAMHD1 SAMSN1 SCARA3 SCARA5 SCD SCEL SCG2 SCGB2A1 SCGN SCN1B SCN2B SCN4B SCN8A SCN9A SCNN1A SCUBE1 SDC3 SDC4 SDF2L1 SDK1 SDK2 SDR16C5 SDSL SECTM1 SEL1L3 SELENOV SELL SELP SELPLG SEMA3A SEMA3B SEMA3C SEMA3D SEMA7A SERINC5 SERPINA1 SERPINA3 SERPINB2 SERPINB5 SERPINB7 SERPINB8 SERPINE1 SERPINF1 SERPINF2 SERPING1 SERTM1 SEZ6L2 SFN SFRP1 SFRP2 SFRP4 SFTA2 SFTPA1 SFTPA2 SFTPB SFTPC SGMS1 SGMS2 SH2D1A SH2D2A SH2D6 SH3BGR SH3BP1 SH3BP2 SH3GL2 SHANK2 SHBG SHC3 SHISAL1 SHOX2 SHROOM4 SIGLEC12 SIGLEC14 SIGLEC15 SIGLEC6 SIGLEC9 SIK1 SIRPA SIRPB1 SIRPB2 SIRPG SIRT4 SIT1 SKIL SLA2 SLAMF1 SLAMF6 SLAMF7 SLAMF8 SLC10A4 SLC14A1 SLC14A2 SLC15A2 SLC16A10 SLC16A2 SLC16A3 SLC17A9 SLC18A2 SLC18A3 SLC19A3 SLC1A1 SLC1A2 SLC1A5 SLC20A1 SLC22A4 SLC24A3 SLC25A15 SLC25A29 SLC25A33 SLC25A37 SLC25A42 SLC25A47 SLC26A3 SLC26A4 SLC26A7 SLC27A4 SLC27A6 SLC28A3 SLC29A4 SLC2A14 SLC2A3 SLC2A4 SLC30A2 SLC30A8 SLC34A2 SLC35F2 SLC38A3 SLC38A4 SLC39A14 SLC43A1 SLC43A3 SLC4A11 SLC4A4 SLC4A7 SLC5A5 SLC5A7 SLC5A8 SLC60A1 SLC6A12 SLC6A14 SLC6A17 SLC6A20 SLC6A4 SLC6A6 SLC7A10 SLC7A4 SLC9A5 SLCO2A1 SLCO4A1 SLCO5A1 SLFN5 SLIT2 SLITRK5 SLITRK6 SLPI SMIM24 SNAP25 SNAP91 SNCAIP SNCG SNRNP25 SNTA1 SNX20 SNX22 SOD3 SORBS2 SORCS2 SOSTDC1 SOWAHB SOX11 SOX3 SOX4 SP140 SPARCL1 SPATA12 SPATA4 SPECC1 SPEF1 SPHK1 SPI1 SPIB SPINK5 SPMIP6 SPN SPOCD1 SPOCK1 SPOCK2 SPOCK3 SPON1 SPP1 SPRR1B SPRR2D SPTBN2 SPTBN4 SPX SRARP SRGAP2 SRPX2 SSC5D SSTR3 SSX1 ST3GAL6 ST6GAL1 ST6GALNAC5 ST8SIA4 STAC STAP1 STAT1 STAT4 STBD1 STEAP1 STING1 STK17B STK32A STMN2 STRA6 STXBP5L STYK1 SULF1 SULT1A1 SULT1A2 SULT2B1 SUSD4 SYBU SYN1 SYNDIG1 SYNDIG1L SYNE1 SYNGR3 SYNM SYPL2 SYT1 SYT12 SYT13 SYT3 SYT8 SYT9 SYTL2 SYTL3 SYTL5 TACSTD2 TAGLN2 TAGLN3 TASL TBC1D2 TBX22 TBXT TCEAL2 TCERG1L TCF7 TCF7L1 TCFL5 TCHH TCIM TCL1A TCN1 TDRD9 TEKT4 TENM1 TENM2 TENT5A TESPA1 TFAP2C TFCP2L1 TFEC TFF3 TFPI2 TG TGFA TGFB2 TGFBI TGFBR1 TGM1 TGM2 TH THBS1 THBS2 THBS4 THEMIS2 THRSP THSD7B TIAM1 TIFAB TIGIT TIMP1 TIMP4 TINCR TIPARP TLE6 TLR10 TLR6 TLR8 TM4SF1 TM4SF18 TM4SF4 TMC6 TMC8 TMCC3 TMEM100 TMEM119 TMEM130 TMEM132D TMEM150B TMEM154 TMEM158 TMEM163 TMEM171 TMEM176A TMEM176B TMEM184A TMEM200A TMEM220 TMEM236 TMEM253 TMEM255A TMEM37 TMEM38A TMEM40 TMEM43 TMEM59L TMEM63C TMEM79 TMEM88 TMEM92 TMEM98 TMPRSS13 TMPRSS2 TMPRSS4 TMPRSS6 TMSB10 TMSB15A TMT1A TMT1B TNC TNFAIP2 TNFAIP6 TNFRSF10A TNFRSF11B TNFRSF12A TNFRSF13B TNFRSF18 TNFRSF21 TNFRSF25 TNFRSF8 TNFRSF9 TNFSF11 TNFSF13B TNFSF14 TNFSF15 TNFSF18 TNFSF4 TNFSF9 TNN TNNI1 TNNT1 TOP6BL TP63 TPO TPRG1 TPSAB1 TPSB2 TRABD2A TRAPPC3L TRAPPC6A TRAT1 TREH TREM1 TREML2 TRIM14 TRIM17 TRIM22 TRIM29 TRIM46 TRIM50 TRIM58 TRIM63 TRMT9B TRPC5 TRPC6 TRPM3 TRPM5 TRPV6 TSPAN1 TSPAN18 TSPAN33 TSPAN7 TTC39B TTC39C TUBA8 TUBB3 TUSC3 TXK UBASH3A UBD UBE2C UGCG UGT8 UHMK1 UHRF1 UNC13D UNC5C UNC5CL UPK2 UPK3BL1 UPP1 USH1C USHBP1 USP2 UST VASH2 VASN VAT1L VAV1 VAV3 VCAM1 VCAN VEPH1 VGLL1 VGLL3 VIPR1 VLDLR VSIG1 VSNL1 VSTM2L VTCN1 VWA2 VWCE WAS WASF1 WASF3 WDFY4 WDR72 WNK1 WNT10A WNT11 WNT2 WNT3 WNT4 WNT5A WNT5B WNT7A WSCD2 WT1 WTIP XDH XG XK XKR4 XKRX XPR1 YPEL4 ZAP70 ZBP1 ZC3H12A ZCCHC12 ZDHHC20 ZFP36L1 ZFP69B ZMAT3 ZMAT4 ZMYND12 ZNF217 ZNF365 ZNF385B ZNF385D ZNF430 ZNF431 ZNF469 ZNF474 ZNF486 ZNF536 ZNF541 ZNF714 ZNF804B ZNF831 ZSCAN1 ZSCAN4

Column: mmc13.xlsx-UCEC-id
Caption: Table S12. Changes of mRNA in the high CPI group across TCGA 33 cancer types, related to Figure 5
Genes (1128): AARD ABCA13 ABCA3 ABCA4 ABCC6 ABCG4 ABHD12B ABO ACHE ACKR3 ACOXL ACSL5 ACTL8 ADAM21 ADAM33 ADAMTS12 ADAMTS15 ADAMTS16 ADAMTS19 ADAMTS8 ADAMTSL3 ADAMTSL4 ADCY5 ADCY9 ADD2 ADGRB2 ADGRF1 ADGRF4 ADGRG2 ADGRL2 ADORA1 ADRA1B ADRA1D ADRA2B AGR2 AHNAK2 AKAP12 ALDH1L2 ALDH3B1 ALK ALKAL2 ALOX15B ALPK2 AMBP AMH AMN AMY1A AMY2A AMY2B ANG ANKLE1 ANKRD2 ANKRD22 ANKRD33 ANKRD34B ANO5 ANXA8L1 AOX1 AP3B2 APBB1 APCDD1L APLP1 APOBEC4 ARHGAP23 ARHGAP29 ARK2C ARL10 ARMCX1 ART3 ART5 ASPG ASS1 ASTL ASXL3 ATP10B ATP11B ATP13A4 ATP1A3 ATP1B2 ATP2B2 ATP2C2 ATP6V1B1 ATP7B ATP8A2 ATP8B2 ATRNL1 AVPR1A AVPR2 B3GNT3 B3GNT7 B3GNT8 BACH2 BARX2 BCAM BEND6 BEND7 BEX2 BEX4 BEX5 BHLHE41 BHMT BHMT2 BICC1 BIRC7 BMAL2 BMP3 BMP7 BMPR1B BMX BNC2 BOC BPIFB1 BPIFB2 BSN BTBD19 BTC BTNL9 C14orf132 C19orf18 C19orf33 C1QL1 C1QL4 C1QTNF12 C20orf204 C4BPB C5AR2 C9orf152 CACNA1A CACNA1B CACNA2D1 CACNA2D2 CACNA2D3 CACNG4 CACNG6 CADM3 CALCA CALCB CALML3 CAPN5 CAPS CARD11 CASP10 CASTOR2 CATSPERT CBS CBX6 CBY2 CCDC160 CCDC170 CCDC198 CCDC8 CCKBR CCN6 CCNE1 CCNI2 CCNT1 CD22 CDC20B CDH16 CDH6 CDHR2 CDKL2 CDKL5 CDKN1A CDKN2A CDKN2B CDON CDR2L CDX2 CEACAM1 CECR2 CELF4 CES3 CFAP20DC CFAP276 CFAP91 CFB CGB2 CHAD CHD5 CHL1 CHODL CHRFAM7A CHRM3 CHRNA7 CHRNB4 CHST15 CHST9 CILP CILP2 CITED4 CLCN4 CLCNKB CLDN1 CLDN11 CLDN16 CLDN6 CLDN9 CLEC18C CLSTN2 CMPK2 CNKSR2 CNR1 CNTFR CNTN2 CNTN5 COL11A2 COL22A1 COL23A1 COL25A1 COL26A1 COL4A3 COL4A4 COL6A6 COL8A2 COL9A1 COL9A2 COL9A3 COLGALT2 COMP CP CPAMD8 CPEB1 CPNE8 CPS1 CPVL CPXM2 CR2 CRABP2 CRB2 CREB3L1 CRTAC1 CRYAB CRYBA4 CRYBG2 CSAG3 CSF3 CST1 CST4 CST6 CTSV CTTNBP2 CUZD1 CXCL14 CXCL17 CXCL6 CXXC5 CXorf49B CYP26B1 CYP27C1 CYP2C18 CYP2S1 CYP2W1 CYP4F3 CYS1 CYTL1 DAB1 DAGLA DCAF12L2 DDI2 DDR2 DEFB4A DEUP1 DGKG DISP3 DKK4 DLGAP3 DLK2 DLL3 DLX4 DLX5 DMBX1 DMRT3 DNAJC6 DNER DNM1 DOC2B DOCK3 DOK5 DPYSL5 DRC11 DRD2 DSC3 DSCAML1 DTNA DUOX2 DUSP15 DUSP9 DYNC1I1 DZIP1 EBF4 ECRG4 EDN3 EEF1A2 EFNB2 EFNB3 EFS EGFL6 EIF3C ELAPOR1 ELF5 ELFN2 ELN ELOVL2 ELOVL3 ELOVL4 ELOVL7 ELP3 EN2 ENHO ENPP3 ENTPD3 ENTREP1 EPHA10 EPHA4 EPHA6 EPHB1 EPHB2 EPHB6 EPHX3 EPHX4 EPM2AIP1 EPPK1 EPYC ERBB4 ERICH3 ERICH5 ERMN ERP27 ESPNL ESR1 ESRRB ESYT3 EVPLL EXOC3L4 EYA2 EYA4 FABP4 FAM107A FAM110B FAM124A FAM131C FAM167A FAM20A FAM216B FAM24B FAM90A1 FAT2 FAT3 FBLN1 FBLN2 FBN3 FBP1 FBXL16 FBXO17 FBXO2 FBXO27 FBXO41 FCHO1 FER1L5 FGF12 FGF19 FGF20 FGF3 FGF8 FGFR3 FGL1 FIGN FIGNL2 FLG FLNC FLRT3 FOLR1 FOLR3 FOXA2 FOXL1 FOXN1 FSD1 FXYD2 FXYD6 FXYD7 FZD10 FZD7 GABBR1 GABRB2 GABRE GAD1 GAL3ST2 GALNT14 GALNT4 GAMT GAS1 GAS2L3 GBA3 GCGR GCK GCNT4 GDPD2 GFAP GFOD1 GFRA1 GGTA1 GJB3 GLDC GLI3 GLIS1 GLIS2 GLS GLYATL2 GPLD1 GPM6A GPR153 GPR156 GPR158 GPR17 GPR173 GPR176 GPR19 GPR20 GPRC5C GPRIN2 GPX3 GRB7 GREB1 GREM2 GRIK5 GRIN1 GRIN2A GRM4 GSPT2 HAPLN4 HCAR1 HCN4 HDX HELZ2 HENMT1 HEPHL1 HERC5 HES5 HES6 HFM1 HGD HHIP HHLA2 HIF3A HNF4A HOXA2 HOXA3 HOXA4 HOXA5 HOXA6 HOXB13 HOXD1 HP HPD HPDL HPGD HPSE HRH1 HRH2 HRNR HSD17B2 HTR3A HTR6 HYDIN IFI44 IFI44L IFI6 IFIT1 IFNE IGDCC3 IGDCC4 IGF2 IGF2BP1 IGF2BP2 IGF2BP3 IGFALS IGFBP2 IGLON5 IGSF1 IGSF10 IGSF9B IHH IL20RA IL22RA1 IL24 IL6 IMPG2 INAVA INS-IGF2 INSRR IP6K3 IQSEC3 IRAK2 IRS2 ITGA3 ITGA7 ITGB3 ITGB8 ITM2C ITPRID1 ITPRIPL1 JAKMIP2 KAZN KCND1 KCNG1 KCNH2 KCNH8 KCNIP3 KCNJ12 KCNJ16 KCNJ4 KCNK2 KCNK3 KCNK9 KCNQ3 KCNQ4 KCNS1 KCNT1 KCNT2 KCP KCTD12 KCTD14 KHDC1 KIAA1210 KIAA1549L KIF1A KIF3C KIF5A KIRREL1 KIRREL2 KIZ KLF8 KLHL30 KLK12 KLK5 KLK6 KLK7 KLK8 KLRG2 KRT17 KRT4 KRT7 L1CAM LAMA5 LAMB3 LAMC3 LAMP3 LBP LCN10 LCN15 LDAH LEF1 LGALS7 LGALS7B LGI2 LGR5 LGR6 LHFPL7 LINGO2 LIPC LIPH LIX1 LMO1 LMO3 LMTK1 LMTK2 LOXL4 LPAR3 LRCH2 LRFN1 LRFN5 LRP1B LRP2 LRRC14B LRRC26 LRRC3 LRRC7 LRRN1 LRRN2 LRRN4 LRRTM4 LYNX1 LYPD6B MAB21L4 MACC1 MACF1 MACROD2 MAG MAGEA11 MAGED4B MAGEE1 MAGEH1 MAGEL2 MAL MAP1LC3C MAP3K13 MAP3K15 MAPK10 MAST1 MATN4 MB21D2 MBOAT2 MCOLN3 MDGA1 MELTF MEOX1 METRNL MFAP4 MFAP5 MGAT3 MGAT4A MGAT5 MKRN3 MLF1 MLH1 MLPH MMP10 MMP7 MNX1 MPP3 MPV17L MRAP2 MROH7 MS4A15 MSLN MSX1 MSX2 MT3 MUC15 MUC16 MUC2 MUC20 MUC4 MUCL1 MX1 MX2 MXRA5 MYH14 MYL11 MYO7B MYOM3 MYOZ1 MYRF MYT1 NACAD NBEA NBPF4 NCCRP1 NCOA2 NDRG4 NDST3 NECAB1 NECTIN3 NEFH NEURL1 NEUROG2 NFATC2 NHERF4 NKAIN4 NLGN1 NLGN4Y NLRP7 NOL4L NOTCH3 NOVA1 NPAS3 NPC1L1 NPR1 NPTXR NQO1 NR1I2 NR3C1 NR6A1 NTF4 NTN4 NTNG1 NUDT11 NXF2 NXPH4 NYAP1 NYNRIN OAS1 OBP2B OBSCN OCA2 OLFM2 ORM1 ORM2 OSMR OTOF OVGP1 OXGR1 P2RY6 P3H2 PADI3 PAK3 PALM PALM2AKAP2 PALM3 PAPLN PARD6B PAX2 PAX9 PCDH10 PCDHA1 PCDHA10 PCDHA11 PCDHA12 PCDHA3 PCDHA6 PCDHAC1 PCDHAC2 PCDHB11 PCDHB15 PCDHB3 PCDHB4 PCDHB5 PCDHB6 PCDHGA1 PCDHGA2 PCDHGA3 PCDHGA4 PCDHGA5 PCDHGA6 PCDHGA7 PCDHGB1 PCDHGB2 PCDHGB4 PCDHGB7 PCK1 PCOLCE2 PCSK1N PCSK9 PDE4C PDE6B PDE6G PELI2 PGAM2 PGAP4 PGR PHOSPHO1 PI3 PIGR PIP5KL1 PIR PKDCC PKHD1 PKHD1L1 PKIA PLA2G4A PLAAT1 PLAG1 PLAGL1 PLCD3 PLCH2 PLEKHG4 PLEKHH2 PLEKHM3 PLPP2 PLPP4 PLSCR4 PLXNA4 PLXNC1 PNMA2 PNMA3 PNMA6A PNMA8A PNMA8B PNMT PNOC POU2F3 POU6F2 PPARGC1A PPFIA2 PPP2R2B PRAP1 PRDM5 PRIMA1 PRKCG PROK2 PRR11 PRRX2 PRSS1 PRSS12 PRSS21 PRSS3 PRSS50 PRUNE2 PTGER1 PTGES PTGS1 PTH2R PTPN13 PTPN20 PTPN5 PTPRM PTPRT PTPRU PTX3 PVALB PWWP3B PXDC1 PXDN PXDNL RAB39B RANGRF RAPGEF3 RAPSN RARG RARRES1 RASA2 RASAL1 RASGEF1A RASGRF1 RASL10B RASSF10 RBM11 REG1A RELN RGN RGS9 RHOF RIC3 RIMS3 RIPOR3 RNASE4 RNF150 RNF182 RNF183 RNF212 RNF213 RNLS ROBO3 RPL22L1 RPS6KA6 RSAD2 RSPO3 RSPO4 RTBDN RUFY4 RUNDC3A RUNX3 RYR1 S100A1 S100A5 SACK1A SACK1B SALL4 SAMD5 SAMD9 SAT1 SAXO5 SCAND3 SCEL SCGB2A1 SCGB3A1 SCHIP1 SCN11A SCN2A SCN2B SCN3B SCN4A SCN5A SCN8A SCN9A SCRN1 SCUBE3 SCX SDK2 SDR16C5 SDR42E1 SEC14L4 SEMA6C SEMA6D SERPINA11 SERPINA3 SERPINA4 SERPINA6 SFN SFRP5 SFTPB SGCE SGCG SGSM1 SHISA6 SIAH3 SIX3 SLC13A5 SLC14A2 SLC16A12 SLC16A4 SLC16A5 SLC17A9 SLC18A3 SLC19A3 SLC22A15 SLC22A17 SLC25A35 SLC2A4 SLC30A2 SLC34A2 SLC38A1 SLC38A3 SLC39A5 SLC3A1 SLC43A1 SLC43A3 SLC44A5 SLC47A1 SLC4A11 SLC4A4 SLC5A1 SLC6A12 SLC6A13 SLC6A14 SLC6A15 SLC6A2 SLC7A10 SLC7A2 SLC7A4 SLC7A9 SLC8A1 SLCO1A2 SLCO3A1 SLCO4C1 SLFN13 SLIT1 SLIT2 SLITRK4 SLITRK6 SMC1B SMPD3 SNAP25 SNCA SNCG SNTN SNX32 SOCS3 SORCS2 SOSTDC1 SOX11 SOX30 SP5 SPA17 SPAG17 SPATA18 SPATA31H1 SPDEF SPEG SPINK4 SPIRE1 SPOCK3 SPON1 SPSB4 SPTSSB SRARP SRCIN1 SRGAP1 SRL SRPX SSC4D SST SSTR1 ST3GAL6 ST8SIA2 ST8SIA5 STAC STAC2 STEAP1 STON1 STX1B SUSD3 SUSD4 SVOPL SYCE1L SYCP2 SYCP2L SYDE2 SYN1 SYT11 SYT12 SYT13 SYT14 TANC2 TBX4 TDRD5 TECTA TENM1 TENM4 TENT5C TESC TFF1 TFF3 TGM1 TGM3 THEMIS2 THPO THRB THSD4 THSD7B TKTL1 TLE4 TLE6 TLL1 TMCC2 TMCC3 TMED6 TMEM108 TMEM132C TMEM169 TMEM200C TMEM252 TMEM59L TMEM63C TMIE TMPRSS13 TMPRSS6 TMT1B TMTC1 TNFAIP2 TNFRSF11A TNFRSF11B TNFSF10 TNIK TNNT1 TNNT3 TP53TG3B TRAF3IP2 TRAM1L1 TREML2 TRHDE TRIM17 TRIM29 TRIM58 TRIO TRNP1 TRO TRPC1 TRPM5 TSHR TSPAN12 TSPAN7 TSPAN8 TSPEAR TSPYL5 TTBK1 TTC22 TTYH1 TTYH2 TUB TUBA3D TUBA3E UCHL1 UGT2B7 UGT3A2 UNC13D UPK1A UPK2 UPK3B UQCRH UQCRHL USH1C USP44 USP51 UST VASN VCX VGLL1 VSNL1 VSTM2L VWA5B1 VWA7 VWDE WASF1 WDR17 WFIKKN2 WIF1 WIPF3 WNK3 WNT10A WNT3 WNT7A WNT7B WNT9A WT1 WTIP XDH XKR6 YBX2 ZBTB46 ZDBF2 ZDHHC15 ZDHHC19 ZFHX4 ZFP3 ZFP92 ZFPM2 ZG16B ZIK1 ZKSCAN8 ZNF135 ZNF208 ZNF214 ZNF229 ZNF257 ZNF285 ZNF300 ZNF311 ZNF334 ZNF354C ZNF385B ZNF418 ZNF488 ZNF492 ZNF512 ZNF572 ZNF660 ZNF662 ZNF667 ZNF717 ZNF727 ZNF772 ZNF829 ZNF835 ZNF98 ZSCAN23 ZYG11A

Column: mmc13.xlsx-UCS-id
Caption: Table S12. Changes of mRNA in the high CPI group across TCGA 33 cancer types, related to Figure 5
Genes (921): ABCA13 ABRA ACAT1 ACP3 ACTC1 ACTN2 ADAMTS16 ADAMTS18 ADAMTS8 ADARB2 ADCY5 ADGRF4 ADGRG2 ADGRG6 ADPRHL1 ADRA1A AGR2 AGRN AGXT AK5 AKAP4 AKAP6 AKNAD1 ALOXE3 AMER3 AMPD1 AMY2B ANK2 ANKFN1 ANKRD30BL ANKRD7 AP1S3 AP3B2 APCDD1L APOBEC2 APOC1 APOC2 APOL5 AQP2 AQP6 ARFGEF3 ARHGAP15 ARHGAP33 ARHGDIG ARHGEF28 ARHGEF35 ARL14 ARNT2 ARPP21 ARSL ASAP2 ASB10 ASB12 ASB5 ASXL2 ATF3 ATP12A ATP1A4 ATP1B4 ATP2A1 ATP2A3 ATP5F1D ATP8B1 ATP9A B3GAT1 B3GNT2 B3GNT7 BAGE BAMBI BARD1 BCAM BEND7 BEST3 BEX1 BFSP2 BICD1 BMP3 BMP5 BTBD19 C10orf71 C11orf16 C11orf21 C12orf42 C1QL3 C1orf105 C1orf226 C1orf87 C2CD4A C2orf15 C2orf72 C4BPB C7orf33 CA12 CACNA1C CACNA1S CACNB2 CACNG1 CACNG6 CADM1 CALML6 CAPN3 CARMIL1 CASQ1 CASR CATSPERD CATSPERZ CAV3 CBFA2T3 CCDC141 CCDC163 CCDC170 CCDC190 CCDC191 CCDC198 CCDC60 CCDC68 CCKBR CCL23 CCND1 CCNT1 CCSER1 CD22 CD36 CD69 CD79B CD9 CDC14B CDC14C CDC42BPG CDC50B CDH15 CDH18 CDH20 CDH3 CDH8 CDHR4 CDKL2 CDKN1A CDKN1C CEACAM16 CEL CELA3A CELSR2 CEMIP CEND1 CENPV CEP170B CETP CFAP107 CFAP44 CFC1B CGN CGNL1 CHAD CHCHD10 CHGB CHODL CHRDL1 CHRM3 CHRNG CIMIP2B CIROZ CKB CKM CKMT2 CLCF1 CLDN19 CLDN5 CLEC18A CLEC3B CLMN CLPSL1 CLSTN3 CNTFR COL11A1 COL19A1 COL27A1 COL28A1 COL4A5 COL4A6 COL9A2 COL9A3 CORO6 COX7A1 COX7B2 CPA2 CPA5 CPD CPLX1 CPNE4 CPXM1 CRACR2B CRHR1 CRTAC1 CRYAB CRYGN CSMD2 CXADR CXXC4 CYP1B1 CYP26A1 CYP2C18 CYS1 DACH1 DACT2 DBX1 DCAF12L1 DCDC2 DCLK1 DDN DDO DENND11 DHRS7C DKK1 DLGAP1 DLGAP2 DLX1 DLX2 DMC1 DMKN DMRTC1B DNAH7 DNAJA4 DNAJC22 DNASE1L3 DOC2B DPY19L3 DPYD DSC2 DSC3 DSG2 DTHD1 DTX4 DUSP29 DYSF EBF4 ECM1 EDAR EDARADD EDIL3 EFCAB13 EFNB2 EFR3B EGLN3 EIF4EBP1 ELFN2 ELK3 ELOVL2 ELOVL7 ELP3 EN1 ENDOG ENO3 ENTPD3 EPB41L5 EPHA1 EPHA10 EPHA5 EPHB6 ERMP1 ERO1B ERRFI1 ETV3 ETV4 ETV5 EVPL EYA2 F2RL2 FABP3 FAM131B FAM135B FAM216B FAM78A FAM78B FAT1 FATE1 FBXL2 FBXO2 FBXO41 FCRLA FFAR1 FGF21 FGF3 FGF8 FGFR3 FHIP1A FIGNL2 FILIP1 FITM1 FLG FMN1 FNDC5 FNIP2 FOXA3 FOXC2 FOXE1 FOXG1 FOXI3 FOXL1 FOXL2 FOXP4 FRRS1 FXYD4 FYB2 GAA GABBR1 GABRA1 GAD2 GADD45A GADD45G GAGE12D GAGE12J GAGE2D GALNT13 GALNT14 GALNT15 GALNT3 GALNT6 GAMT GAS2L3 GDF15 GDPD1 GFRA1 GFRA4 GGN GJB2 GJB6 GJD2 GLB1L3 GLP1R GMFG GNGT2 GOLGA6L10 GOLGA7B GOLT1A GPLD1 GPR12 GPR137B GPR20 GPR39 GPRC5C GPRIN2 GRAMD1C GRAP GRB7 GRHL1 GRHL3 GRIN2A GRM2 GRM3 GSTA3 GSTM1 GTF2I GUCA2A GUCA2B H3C6 H4C16 HACD2 HAS3 HBA1 HBA2 HBB HCAR1 HCAR2 HES6 HEY2 HIPK2 HJV HKDC1 HLA-DMB HMBOX1 HMGA2 HMGN5 HMOX1 HOATZ HOOK1 HOXA1 HOXA10 HOXA2 HOXA3 HOXA5 HOXA6 HOXA9 HOXB2 HOXB3 HOXB5 HOXB6 HOXB8 HOXB9 HOXD1 HOXD3 HOXD4 HPD HPN HRK HS3ST4 HSD17B2 HSPB1 HSPB2 HSPB3 HTR2B HTR3E HTR6 HYDIN HYPK ICAM4 IDH2 IFNE IFNLR1 IFT70A IGDCC3 IGSF22 IGSF9 IKZF4 IL12A IL17B IL32 IL36RN INHBA INHBB INKA2 IP6K3 IRF7 IRS2 IRS4 IRX1 ISM2 ISX ITGA10 ITGA3 ITPR2 ITPR3 JADE3 JAG1 JAM2 JSRP1 KANK1 KCNA1 KCNA5 KCNC3 KCND1 KCNH8 KCNJ15 KCNJ16 KCNK5 KCNK9 KCNN3 KCNS1 KCNT2 KCP KCTD19 KHDC1 KIAA1217 KIF12 KIF26B KIF5A KIRREL1 KIRREL3 KLHL38 KLHL40 KLHL41 KLK2 KLK6 KRT17 KRT8 KRTDAP KSR2 L1CAM LAMA3 LAMA5 LAMB3 LAMC2 LCN12 LCNL1 LEMD1 LEPROT LHFPL3 LHFPL5 LHX1 LIF LIMS3 LIN7A LIPH LMO3 LMOD2 LMOD3 LMTK2 LRAT LRCH2 LRRC18 LRRC26 LRRC30 LRRC37A3 LRRC4C LRTM1 LSR LTBP3 LY9 LY96 MACF1 MACROD1 MAG MAGEC1 MAGED4B MANSC1 MAP1A MAP2 MAP3K8 MAP6D1 MAP7 MAT1A MATCAP2 MATN3 MB MCTP1 MCTP2 MECOM MEF2C MELTF MESP1 METRN METTL21C MGAM MGAT5 MGAT5B MIA MIA2 MINDY2 MKRN3 MLC1 MLIP MMP28 MPO MPP2 MPP3 MPPED1 MPZL3 MROH9 MS4A8 MSC MSMP MT1G MT1M MUSK MUSTN1 MYBPC1 MYBPH MYCN MYF5 MYH1 MYH13 MYH7 MYH8 MYL1 MYL11 MYL4 MYL5 MYLK2 MYLK3 MYMK MYO18B MYO1D MYO3A MYO6 MYOD1 MYOG MYOZ2 MYPN MYRF MYT1 MYT1L NAAA NALCN NBPF10 NBPF15 NBPF9 NCMAP NDUFAF2 NECTIN1 NEDD9 NES NEURL3 NEUROG2 NFATC2 NFE2L3 NFKBIZ NGEF NIPA1 NIPAL1 NKX2-1 NKX2-8 NLGN3 NLRP9 NMNAT2 NMRK2 NPAP1 NPAS2 NR2E3 NRG3 NT5E NUDT10 NUPR1 NXN NYAP1 NYAP2 ODAM OPCML OPLAH OR13A1 OR2A4 OR2A7 OR2B6 OR2H1 OR2W3 OR7A5 OSBPL10 OSR2 OTOR OTX2 PABPC1L PAH PALMD PAPPA2 PARD6B PAX2 PAX3 PCDH1 PCDH20 PCDHA3 PCDHB16 PCDHGA1 PCDHGA6 PCDHGA9 PCDHGB2 PCK1 PCNX2 PCSK1 PDE2A PDE3A PDIA2 PDLIM4 PDX1 PDZD7 PDZRN4 PGA3 PGA5 PGAM2 PGR PIK3AP1 PIP5K1B PITX3 PIWIL1 PLA2G4F PLAAT2 PLEKHA4 PLEKHA5 PLEKHB1 PLEKHG7 PLEKHH2 PLPP7 PODNL1 POMC POU2AF2 POU3F3 PPARGC1B PPL PPP1R27 PRICKLE4 PRKAG3 PRKCQ PROSER3 PRR11 PRSS16 PRSS50 PSD4 PTCH2 PTGDS PTPN3 PTPRJ PTPRT PTPRZ1 PVALB PXDN PYGM RAB3B RAET1E RALGAPA2 RAPGEF3 RASA2 RASSF10 RASSF6 RASSF8 RBM11 RBM20 RBM24 RBPJL RCAN3 REST RET RGL3 RGS9 RHPN2 RIIAD1 RIMBP2 RIPK4 RIPPLY1 RLBP1 RLN2 RNASE1 RNF128 RNF43 RNLS ROR2 RPL3L RPS27 RRAD RSPH10B2 RUNX2 RXFP4 SACK1G SALL3 SALL4 SAXO4 SCEL SCGB1D1 SCGN SCN4A SCN8A SCRG1 SCTR SCUBE3 SDC4 SDK1 SDR16C5 SEMA4B SEPTIN4 SERPINA1 SERPINA3 SERPINB5 SERPINI2 SFMBT2 SFRP5 SGCA SGK2 SGSM1 SH3BGR SH3GL3 SHD SHH SIGLEC11 SIM2 SKIL SLC15A1 SLC17A6 SLC18A3 SLC1A1 SLC22A1 SLC23A3 SLC24A2 SLC2A1 SLC2A14 SLC38A3 SLC38A7 SLC39A5 SLC4A8 SLC5A9 SLC6A11 SLC6A12 SLC7A10 SLC7A8 SLCO2A1 SLCO3A1 SLFN13 SLIT1 SLITRK2 SLN SMAD7 SMCO1 SMPX SMYD1 SNCA SNED1 SNX10 SOHLH2 SORCS2 SOX9 SP6 SPAG11B SPAG17 SPATA13 SPATA18 SPATA22 SPATA6L SPATS1 SPINT2 SPRED3 SRARP SRL SRPK3 SST SSTR2 STAB2 STAC3 STAR STOML3 STON1 STX3 STXBP5L STYK1 SUCNR1 SULT1C2 SUSD4 SYNC SYNPO2 SYNPO2L SYPL2 SYT9 SYTL3 TAF1L TAFA5 TAS1R1 TAS2R5 TBC1D8B TBX22 TCAP TCEA3 TDRD6 TDRP TENM2 TF TFAP2B TGFA TGFBI TGFBRAP1 TIMM8B TINAGL1 TMCC3 TMEM150C TMEM151B TMEM255A TMEM52 TMEM72 TMEM74B TMEM88 TMIGD2 TMOD1 TMPRSS6 TNFRSF11B TNNC1 TNNC2 TNNI2 TNXB TOX2 TPM2 TPPP3 TRDN TRIM46 TRIM54 TRIM55 TRIM58 TRIM63 TRIM72 TRPM5 TRPM6 TRPV3 TSKS TSPEAR TTC22 TTYH1 TUBA4B TUBA8 TXLNB UBD UGCG UGT3A1 UGT8 USP2 USP44 UTS2R VASH2 VSIG1 VWA2 VWA7 VWC2 VWCE WDR17 WDR49 WNK2 WNT1 WNT3 WNT7B WNT9B WSCD2 WWC1 XIRP1 XIRP2 XKR6 XKR7 YBX2 ZDBF2 ZDHHC2 ZDHHC20 ZDHHC23 ZKSCAN8 ZMAT1 ZNF185 ZNF214 ZNF224 ZNF285 ZNF311 ZNF354C ZNF432 ZNF514 ZNF608 ZNF711 ZNF792 ZNF827 ZNF83 ZNF860 ZSCAN10 ZSCAN12
